Gene lists read by software from the paper's tables and supplementary files (Rummagene). Names were converted to human gene symbols, whatever the organism studied; row order is not kept.

Genes (5): NQO1 GAPDH MT-ND1 GCLC NFE2L2
Column: v1.xml-Table_1-Gene

Paper: PMC8495903
